Paper: PMC7110627
Gene lists read by software from the paper's tables and supplementary files (Rummagene). Names were converted to human gene symbols, whatever the organism studied; row order is not kept.

Column: main.nxml--Gene
Caption: RT-PCR analysis. All the primers were designed based on the corresponding human mRNA sequences (**Table 1**)  Sequences of primers for the amplification of selected genes evaluated by real-time RT-PCRSenseANXA2CLK1CTSLDENNaDUSP1EEF1GFAIMaHAVCR1hIAP1aHSPA1AHSPCAHUELbIGFBP3IL8RAKLF5MADH2Mx1aNFKB1ANPC2RAC1SARS-CoVaSTAM1TIMP2
Genes (18): ANXA2 CLK1 CTSL DUSP1 EEF1G FAIM HAVCR1 HSP90AA1 HSPA1A IGFBP3 KLF5 MADD NPC2 RAC1 SLC30A9 SMAD2 STAM TIMP2
